Paper: PMC13775174
Source: Rummagene, which extracts columns of genes from supplementary tables. Genes are given as human symbols even where the study used another organism, and not in the table's order.

Column: v1.xml-Table_1-Gene
Genes (11): AKT1, DICER1, FH, IDH1, MSH2, PMS2, PTCH1, PTEN, SMARCA4, STK11, VHL

Column: v1.xml-Table_3-Gene
Genes (11): AKT1, BAP1, DICER1, MCM8, MCM9, MLH1, MSH2, MSH6, PMS2, PTEN, SMARCA4
